Source: Rummagene, which extracts columns of genes from supplementary tables. Genes are given as human symbols even where the study used another organism, and not in the table's order.

Genes (125): A2ML1, ACAD10, ADNP, ALMS1, ALOX5, ALPK1, APLP1, ARHGAP5, ARID4B, ARPP21, ASCC3, ATP8B1, ATXN2L, BABAM2, BMPR1A, BRCA2, CASKIN2, CCDC150, CD1A, CDK11B, CEP164, CFAP91, CFI, CHAD, CIC, CNTN4, CNTRL, CPQ, CROT, DAZAP1, DDB1, DMBT1, DMWD, DNAAF9, DNAH7, DOCK5, FASN, FBN1, FBN2, FBN3, FBXL20, FLT1, GABRG3, GJD2, HAUS6, HECTD4, IL16, IQSEC1, KCNJ12, KDM4B, KIAA1549, KIF1A, KIF6, KLHL11, KLHL2, LRRC4B, MACF1, MAP1B, MAP3K9, MAP7D1, MARF1, MDC1, MED17, MLH3, MST1R, MYH14, NAT10, NBEAL1, NOD2, NUP62, NWD1, OR8U1, PAXBP1, PCDHB2, PCYOX1L, PHLPP1, PIK3R3, PIK3R4, PLEKHG1, PNN, PRAMEF4, PWWP2A, RGPD3, RP1L1, SARDH, SH3PXD2B, SLC12A5, SLC26A3, SLK, SMARCA2, SMC2, SMCHD1, SON, SRRM4, STARD9, STK11, SYMPK, SYNE1, SYNJ1, TARBP1, TCHH, TCOF1, TDRD6, TELO2, TGM4, THAP9, TLL2, TMCO6, TPST2, TRAPPC12, TRERF1, TRPC1, TTC28, TTLL7, TXNRD1, UPF3B, USP24, USP28, UTRN, VPS52, VWA3B, WAC, ZNF354C, ZNF551, ZNF676
Column: DataSheet_2.pdf-0-KIAA1109
Caption: 5D, E. The differentially mutated genes in the two groups were compared shown in **Supplementary Figure S1**  Click here for additional data file

Genes (35): COL3A1, DCN, FGF7, MGP, RARRES2, RPL10A, RPL11, RPL12, RPL13, RPL13A, RPL14, RPL15, RPL23, RPL23A, RPL29, RPL3, RPL30, RPL32, RPL34, RPL38, RPL5, RPL6, RPL7, RPLP1, RPLP2, RPS11, RPS13, RPS14, RPS24, RPS27A, RPS3, RPS8, SPARCL1, THBS1, TIMP2
Column: DataSheet_1.pdf-2-RPS3A
Caption: hours after transfection of the cells. The shRNA sequences for ITGB1 are provided in **Supplementary Table S1**  Click here for additional data file

Genes (35): ACTR10, AFF1, AFF4, ATP11B, BAZ2B, CACNA1C, COL15A1, COL5A2, DCHS1, DENND1B, DLG1, DNAJB11, FBXL7, FKBP3, HAND2, ISLR, MACF1, MAT2A, MED13L, METAP1, MRGPRF, NAA50, NOVA1, PKD2, PODN, PSMC6, PURA, RCC2, SDC2, SPOCK1, TCEAL7, TJP2, TMED10, TMOD3, ZFYVE16
Column: DataSheet_1.pdf-2-PSMD2
Caption: hours after transfection of the cells. The shRNA sequences for ITGB1 are provided in **Supplementary Table S1**  Click here for additional data file

Genes (42): AEBP1, COL1A1, COL1A2, COL6A1, COL6A2, COL6A3, COLEC12, CXCL12, DDX5, EIF3E, FN1, FZD6, GEM, HNRNPH1, MYH11, MYL9, MYLK, NACA, PRRX1, RPL18, RPL18A, RPL19, RPL27A, RPL36, RPL7A, RPL8, RPLP0, RPS15A, RPS16, RPS18, RPS20, RPS21, RPS5, RPS6, RPS9, RPSA, SERPINF1, SFRP4, SPARC, TAGLN, UBA52, ZEB1
Column: DataSheet_1.pdf-3-CALD1
Caption: hours after transfection of the cells. The shRNA sequences for ITGB1 are provided in **Supplementary Table S1**  Click here for additional data file

Genes (42): ADAMTS5, ASPN, ATP2B4, AVPR1A, BOD1L1, CACNA1H, CDKN2AIP, CPOX, EBF1, EIF4G1, EPDR1, FAM199X, FBN1, FMOD, FNIP1, FRZB, GPRASP1, ITGA11, ITGB1, JMY, KTN1, LYPLA1, MEF2C, MRPS22, MSRB3, NCOA3, PAPSS1, PDE1A, PLEKHF2, PRKG1, RAB11FIP1, RAB11FIP2, RPL28, RPS19, RSBN1, SERINC1, SON, SRRM2, TGFB3, TNPO1, UHMK1, ZNF37A
Column: DataSheet_1.pdf-3-PKD1
Caption: hours after transfection of the cells. The shRNA sequences for ITGB1 are provided in **Supplementary Table S1**  Click here for additional data file

Genes (42): ACTA2, BCLAF1, BGN, BNC2, CCNI, CNN1, COL12A1, COL5A1, CREBRF, CRISPLD2, DDR2, DES, EIF3F, EIF3L, EIF4A2, EMILIN1, EMX2, FAM53C, GNG11, GREM1, GSKIP, LEFTY2, LMOD1, LUM, MFAP4, MMP2, MXRA8, NDN, NFATC4, OGN, PCOLCE, PCP4, PGR, PRELP, RAB10, RERE, REV3L, RPL27, RPL4, RPS2, THBS2, ZCCHC24
Column: DataSheet_1.pdf-4-RPL31
Caption: hours after transfection of the cells. The shRNA sequences for ITGB1 are provided in **Supplementary Table S1**  Click here for additional data file

Genes (42): ABI1, ACTL6A, AKT1, ANK2, ANKRD12, APH1A, ASH1L, CD46, CDC42BPB, CFAP97, CHD1, DDX17, DLC1, ECHDC1, HBP1, HIPK3, KIF1B, LDB2, MAPK6, MDM4, MORF4L1, MTDH, NCOA4, NUMA1, PAIP2, PCF11, PGM2, PHIP, PNISR, PRKCI, PTPN13, RB1CC1, RBBP6, RCOR1, REL, SLC25A44, STK24, TOMM20, UBE2V2, ZMYND11, ZNF106, ZNF280D
Column: DataSheet_1.pdf-4-PCMTD2
Caption: hours after transfection of the cells. The shRNA sequences for ITGB1 are provided in **Supplementary Table S1**  Click here for additional data file

Genes (42): A2M, ACTG2, ANTXR1, AP2M1, ATG3, ATP2C1, CNRIP1, COL14A1, COL4A2, CPXM1, CTSK, EDNRA, EFEMP2, EIF3H, FGFR1, FILIP1L, FOXO3, IMPDH2, ITGA8, ITPR3, JMJD1C, LAMA4, MASP1, MEIS3, PDGFRB, PDZRN3, PEG3, PJA2, PMP22, POLG2, PSMC1, PTGER2, RPL35, RPS7, RUNX1T1, SMC4, SOD3, SYNE1, SYNE2, TCEAL2, TMX1, TNRC6B
Column: DataSheet_1.pdf-5-ESRP1
Caption: hours after transfection of the cells. The shRNA sequences for ITGB1 are provided in **Supplementary Table S1**  Click here for additional data file

Genes (42): ACAP2, ADRA2A, AKAP9, AMD1, ARHGAP21, ARIH1, BAZ1A, CD164, CLDND1, CMIP, CNOT2, COPB2, DDX24, DICER1, EIF2S1, EIF4E, GPBP1, HNRNPF, KMT2A, MYO6, PLN, PRKAR1A, PRRC2B, RAB7A, RAP1B, RIF1, ROCK2, RPS29, RSRC2, SEC62, SEC63, SETD7, SNX13, SPCS3, SPIN1, TNRC6A, VPS4B, VTI1B, WAC, ZEB2, ZMIZ1, ZNF292
Column: DataSheet_1.pdf-5-NUMB
Caption: hours after transfection of the cells. The shRNA sequences for ITGB1 are provided in **Supplementary Table S1**  Click here for additional data file

Genes (25): ABL1, ADAMTS9, AHI1, ATRX, B3GNT5, CDCA4, CDH11, COL4A1, DDX3X, FAM133B, FAP, HNRNPA0, MBNL1, MCM4, MYOCD, NUCKS1, PDCD10, PPP1R12A, PSMD7, RAB23, SMAD5, SORBS1, TPM3, YWHAZ, ZC3H13
Column: DataSheet_1.pdf-6-PHF3
Caption: hours after transfection of the cells. The shRNA sequences for ITGB1 are provided in **Supplementary Table S1**  Click here for additional data file

Genes (24): ADAR, AQP1, BPTF, CLEC11A, CNIH1, DYNC1H1, FXR1, HNRNPDL, LTAP1, MARK3, NUFIP2, PAPOLA, PCMTD1, PTK2, RGS5, RSF1, SNX6, SRP9, SRSF11, TCP1, TRA2B, TUBA1B, YME1L1, ZNF706
Column: DataSheet_1.pdf-6-NFAT5
Caption: hours after transfection of the cells. The shRNA sequences for ITGB1 are provided in **Supplementary Table S1**  Click here for additional data file

Genes (13): AMD1, CD46, EFEMP2, ITGB1, LAMA4, LTAP1, MFAP4, ROCK2, TCP1, TOMM20, TPM3, ZC3H13, ZCCHC24
Column: DataSheet_1.pdf-7-ID
Caption: hours after transfection of the cells. The shRNA sequences for ITGB1 are provided in **Supplementary Table S1**  Click here for additional data file

Genes (19): ABL1, ADAMTS9, ATG3, CNIH1, COL3A1, EIF3E, EIF3H, ITPR3, JMJD1C, MMP2, MSRB3, MTDH, RAP1B, REV3L, SEC63, SERINC1, TJP2, TMED10, TMOD3
Column: DataSheet_1.pdf-8-NFATC4
Caption: hours after transfection of the cells. The shRNA sequences for ITGB1 are provided in **Supplementary Table S1**  Click here for additional data file

Genes (6): EFEMP2, ROCK2, TCP1, TOMM20, TPM3, ZC3H13
Column: fimmu-14-1198391.pdf-4-Unnamed_0

Paper: PMC10337997
